Source: Rummagene, which extracts columns of genes from supplementary tables. Genes are given as human symbols even where the study used another organism, and not in the table's order.

Genes (6): CLSTN2 EIF2S3B INHBA MYC ONECUT2 SACS
Column: sj-docx-1-tct-10.1177_15330338231223080.docx-0-Gene_ID; sj-docx-1-tct-10.1177_15330338231223080.docx-0-Gene_Name
Caption: sj-docx-1-tct-10.1177_15330338231223080 - Supplemental material for The Potential Transcriptomic and Metabolomic Mechanisms of ATO and ATRA in Treatment of FLT3-ITD Acute Myeloid Leukemia  Click here for additional data file

Paper: PMC10771057
